Gene lists read by software from the paper's tables and supplementary files (Rummagene). Names were converted to human gene symbols, whatever the organism studied; row order is not kept.

Genes (6): PTPRC, NT5E, CD34, CD19, THY1, CD14
Column: fbioe-13-1611703.nxml-TABLE_2-Marker

Paper: PMC12271218
